Paper: PMC11636534
Source: Rummagene, which extracts columns of genes from supplementary tables. Genes are given as human symbols even where the study used another organism, and not in the table's order.

Column: peerj-12-18699-s001.pdf-2-Sample_code
Genes (13): KRT10, KRT14, KRT15, KRT16, KRT17, KRT18, KRT19, KRT20, KRT23, KRT24, KRT25, KRT26, KRT27
